Source: Rummagene, which extracts columns of genes from supplementary tables. Genes are given as human symbols even where the study used another organism, and not in the table's order.

Genes (170): NOS2, CSF3R, CXCL8, S1PR1, NFE2L2, C9, HAMP, TREM2, CSF2RB, PRDM1, AICDA, CXCL11, CD274, NFATC3, NFATC2, IL7, SRC, CD36, C5, C2, CYBB, IL22RA2, TNFSF15, CFH, TLR1, LAMP3, IL12B, IL1RAP, IL1A, PSMB9, TAGAP, CD46, IL20, SELE, STAT4, KLRG2, SMS, MT1G, IKZF2, C6, TBK1, CD44, PML, IL5, TNFSF4, IL23R, C4A, EIF2AK2, IL6ST, PLAAT4, CCR7, AIRE, ATG7, CTSS, AHR, IKZF3, CD58, CISH, MIF, TGFBR2, CXCR1, NOTCH2, ZEB1, IFNAR2, IKBKE, CIITA, IL16, CD55, CLEC4A, ATG5, CCRL2, CTNNB1, IL32, NCAM1, CLU, CASP8, FCGR3B, KIR3DL3, LIF, ADA, RUNX1, GBP5, ALOX5, JAK2, CCL8, IL2RB, CD48, RELA, NFATC1, STAT2, STAT1, HLA-DPB1, BATF3, IFNA2, ICOSLG, RAG1, CXCR3, IL15, ATG10, NCF4, CD244, ICOS, S100A9, PSMD7, TLR3, PTPN2, HLA-DPA1, CRADD, TLR7, HLA-DMA, GBP1, TAP1, ITGB1, POLR1G, KLRD1, SELPLG, CXCL10, CD59, SOD1, TNFRSF9, TNFSF10, LAIR1, CXCL9, IL1R2, CD74, ACKR4, TRAF6, CLEC6A, TNFSF11, MSR1, TRAF3, LCP2, BCL10, EGR2, RIPK2, JAK1, MRC1, MX1, STAT3, ITGA4, IRAK2, CD83, IRF3, CD79B, CMKLR1, CHUK, CD80, FCER1A, CASP3, PTK2, MAP4K4, MALT1, IFIH1, RIPK1, IFI16, TOLLIP, IFNG, MAPK1, IL33R, ILF3, IL13, C1QA, TLR4, BID, PSMB7, PYCARD, SOD2, TCF4, TNFRSF8, IGF2R
Column: pntd.0011877.s003.xlsx-Planilha1-gene

Paper: PMC11265696
